Gene lists read by software from the paper's tables and supplementary files (Rummagene). Names were converted to human gene symbols, whatever the organism studied; row order is not kept.

Genes (52): ABCC5, ACTL6A, ATP11B, BTLA, C1R, C1S, CD27, CD274, CD276, CD28, CD40, CD40LG, CD70, CD80, CD86, CFB, CFH, CTLA4, CYLD, DCUN1D1, DNAJC19, DVL3, FXR1, FYB1, HAVCR2, ICOS, ICOSLG, IL2, INPP5D, IRF7, KCNN4, LAG3, LAT2, LCP2, LGALS9, LPXN, MFN1, NDUFB5, NFKB2, PDCD1, PDCD1LG2, PIK3CA, STING1, TNFRSF14, TNFRSF18, TNFRSF4, TNFRSF9, TNFSF4, TNFSF9, VTCN1, YEATS2, ZNF639
Column: mmc1.xlsx-Sheet1-GENE_SYMBOL
Caption: and CD27 [1] are also negatively associated with 3q gene expression (Fig. 1 and **Supplementary Table 1**)  Supplementary Table 1The expression of 3q drive genes is negatively associated with suppressed immune response pathway in lung SCC

Paper: PMC4583673
